Paper: PMC5021583
Source: Rummagene, which extracts columns of genes from supplementary tables. Genes are given as human symbols even where the study used another organism, and not in the table's order.

Column: v1.xml-Table_2-BiogenesisGene
Genes (14): SMAD6 KHSRP RAD52 TUT4 SMAD7 DICER1 SMAD3 AGO2 ADAR AGO1 DROSHA ESR1 SRSF1 SMAD2

Column: v1.xml-Table_4-miRNA_BiogenesisGene
Genes (25): ILF3 NANOG XPO5 KHSRP DDX20 SMAD3 GEMIN4 ADAR TRIM71 ESR1 DROSHA SNIP1 SMAD7 FMR1 HNRNPA1 TENT2 AGO1 SMAD1 LIN28A DICER1 RAD52 AGO2 ILF2 SRRT SMAD6
